Source: Rummagene, which extracts columns of genes from supplementary tables. Genes are given as human symbols even where the study used another organism, and not in the table's order.

Genes (20): ERBB2, RB1, PTEN, AR, TP53, NRAS, AKT1, DNMT3A, ATM, CTNNB1, TMPRSS2, BRAF, EGFR, PIK3CA, APC, STK11, KRAS, NF1, MSH6, CHEK2
Column: 432_2023_Article_5365.nxml--Mutations_commonly_identified_in_Newcastle_ECMC
Caption: TCGA were identified. Mutations identified at ≥ 5% in the cohort were compared (Table **2**)  Mutations in common tumour types identified in Northern England compared to Cancer Genome AtlasLungTP53EGFRKRASRB1STK11ATMCHEK2PIK3CAPTENDNMT3AColorectalAPCMSH6BRAFNRASERBB2BreastProstateARTMPRSS2AKT1CTNNB1NF1

Paper: PMC10645649
